Paper: PMC11022987
Source: Rummagene, which extracts columns of genes from supplementary tables. Genes are given as human symbols even where the study used another organism, and not in the table's order.

Column: mmc2_BLOOD661.pdf-4-Unnamed_0
Genes (13): SLC22A13, SLC22A6, TNF, ABCG2, ABCC4, SLC22A12, SLC2A9, NLRP3, SLC22A11, SLC17A1, NFKB1, SLC17A3, IL6
